Gene lists read by software from the paper's tables and supplementary files (Rummagene). Names were converted to human gene symbols, whatever the organism studied; row order is not kept.

Genes (394): ABCF1, ABR, ACKR2, ACVR1, ADA, ADAM8, ADGRE2, ADGRE5, ADORA1, ADORA2A, ADORA2B, AFAP1L2, AGER, AGT, AHCY, AHSG, AIF1, AIMP1, AKT1, ALOX15, ALOX5, ANO6, ANXA1, AOC3, AOX1, APOA1, APOA2, APOD, APOE, APOL3, ASH1L, ATRN, AXL, AZU1, B4GALT1, BAP1, BCL6, BCL6B, BCR, BDKRB1, BDKRB2, BIRC2, BIRC3, BLNK, BMP6, BRD4, BST1, BTK, C1QBP, C1QTNF12, C1QTNF3, C2, C3, C4BPB, C5, C8G, CALCRL, CAMK1D, CAMK4, CASP4, CCL22, CCL25, CCL26, CCL5, CCR7, CCRL2, CD14, CD40, CD46, CD47, CD55, CD59, CD96, CDK19, CEBPB, CFB, CFH, CFI, CFP, CHI3L1, CHID1, CHST1, CHST4, CHUK, CLOCK, CREB3L3, CSF1, CSF1R, CTNNBIP1, CUEDC2, CXCL1, CXCL10, CXCL17, CXCL2, CXCL3, CXCL8, CXCR2, CXCR4, CYBA, CYBB, CYP26B1, CYP4F11, DAB2IP, DROSHA, DUOXA1, DUOXA2, DUSP10, ECM1, EGFR, EIF2AK1, ELF3, EPHA2, EPHX2, F11R, F2R, F2RL1, F3, F8, FANCA, FANCD2, FAS, FCER1G, FEM1A, FN1, FOS, FOXF1, FOXP1, FOXP3, FPR1, GAL, GATA3, GBA1, GGT1, GGT5, GJA1, GPER1, GPR32, GPRC5B, GPSM3, GPX1, GSDMD, GSTP1, H2BC1, HAVCR2, HCK, HDAC4, HDAC5, HDAC9, HFE, HIF1A, HMGB1, HMGB2, HMOX1, HNRNPA0, HSPD1, HYAL1, HYAL2, HYAL3, ICAM1, IKBKB, IKBKG, IL10, IL10RB, IL15, IL17B, IL17C, IL17RA, IL17RB, IL17RC, IL17RE, IL18, IL1A, IL1R1, IL1RAP, IL1RN, IL20RB, IL23A, IL27, IL31RA, IL36G, IL4R, IL6R, IL6ST, IRAK2, ISL1, ITCH, ITGA2, ITGB6, ITIH4, JAK2, KARS1, KDM6B, KLF4, KLRG1, KRT16, LAT, LDLR, LGALS9, LIAS, LIPA, LOXL3, LTA, LTBR, LYN, LYZ, MACIR, MAP2K3, MAPK13, MAPK14, MAPK7, MAPKAPK2, MEP1B, METRNL, MGLL, MMP25, MTA1, MVK, MYD88, NAIP, NDFIP1, NDST1, NFAM1, NFATC3, NFATC4, NFE2L1, NFE2L2, NFKB1, NFKB2, NFKBIA, NFKBID, NFKBIZ, NFRKB, NFX1, NGFR, NLRP1, NLRP12, NLRP2, NLRP4, NLRX1, NMI, NOD1, NOD2, NOTCH1, NPFF, NR1D2, NR1H3, NT5E, NUPR1, OGG1, ORM1, OSMR, OTUD7A, OTULIN, P2RX1, P2RX7, PARK7, PARP4, PBK, PDCD4, PDE2A, PER1, PGLYRP2, PHB1, PIK3AP1, PIK3CD, PLA2G2A, PLA2G4B, PLA2G4C, PLA2G7, PLAA, PLGRKT, PLSCR1, PNMA1, POLB, PPARA, PPARD, PPARG, PRCP, PRDX5, PRKCD, PRKCQ, PRKCZ, PROS1, PSMA6, PSMB4, PSTPIP1, PTGER4, PTGES, PTGS1, PTGS2, PTPN2, PXK, PYDC2, RABGEF1, RAC1, RARRES2, RASGRP1, RBPJ, REL, RELA, RELB, RELT, RHBDD3, RICTOR, RIPK2, RPS19, RPS6KA4, RPS6KA5, SBNO2, SCG2, SCUBE1, SDC1, SEH1L, SELENOS, SEMA7A, SERPINA1, SERPINA3, SERPINC1, SERPINE1, SERPINF1, SERPINF2, SERPING1, SETD6, SHARPIN, SHPK, SIGIRR, SIGLEC1, SLC7A2, SMAD1, SMAD3, SMPDL3B, SNAP23, SNX4, SOCS3, SOCS5, SPHK1, SPP1, STAT3, STAT5B, STK39, SUSD4, SYK, TBC1D23, TBK1, TEK, TFR2, TGFB1, TGM2, THBS1, THEMIS2, TIRAP, TLR1, TLR3, TLR5, TLR6, TLR7, TLR9, TMSB4X, TNF, TNFAIP3, TNFRSF10A, TNFRSF10B, TNFRSF10C, TNFRSF10D, TNFRSF11A, TNFRSF18, TNFRSF1A, TNFRSF1B, TNFRSF21, TNFRSF25, TNFRSF6B, TNFRSF8, TNFRSF9, TNFSF18, TNFSF4, TNIP1, TNIP2, TNIP3, TOLLIP, TPST1, TSPAN2, TUSC2, TYRO3, UCN, UNC13D, VAMP7, VAMP8, VNN1, VTN, WFDC1, XIAP, ZC3H12A, ZP3, ZYX
Column: EMMM-12-e10812-s005.xlsx-Dataset_EV3_GO_0006954-SYMBOL
Caption: the branch of VPS4A+B‐depleted samples was clearly distinct from the remaining samples (Fig 4B, **Dataset EV3**)  Dataset EV3  Click here for additional data file

Genes (485): ABL1, ABR, ACER2, ACVR1C, ADAM8, ADAMTSL4, ADM, ADORA2A, AGT, AIFM1, AIFM2, AKAP13, AKR1C3, AKT1, ALDH1A2, ALDH1A3, ALOX12, ANKRD1, ANO6, ANP32B, ANXA1, APAF1, APBB1, APBB2, APC, APH1A, APH1B, ARHGEF1, ARHGEF11, ARHGEF12, ARHGEF16, ARHGEF17, ARHGEF18, ARHGEF19, ARHGEF2, ARHGEF26, ARHGEF3, ARHGEF4, ARHGEF6, ARHGEF7, ARHGEF9, ARL6IP5, ARRB1, ATF2, ATF3, ATF4, ATF6, ATG7, ATM, ATP5IF1, B4GALT1, BAD, BAK1, BARD1, BAX, BBC3, BCAP31, BCL10, BCL2, BCL2L1, BCL2L11, BCL2L13, BCL6, BCLAF1, BEX3, BID, BIK, BIN1, BMF, BMP4, BMP7, BNIP3, BNIP3L, BOK, BRMS1, BTG1, C1QBP, CAMK1D, CAMK2D, CAPN10, CARD8, CASP2, CASP3, CASP7, CASP8, CASP8AP2, CASP9, CAV1, CCAR2, CCK, CCL5, CCN1, CCN2, CD274, CD40, CDC34, CDC42, CDK19, CDK4, CDK5, CDKN1A, CDKN1B, CDKN2A, CHEK2, CIDEB, CLIP3, COA8, COL18A1, COL4A3, CRADD, CREB1, CTNNA1, CTNNB1, CTNNBL1, CTSC, CTSH, CTSZ, CYCS, CYLD, CYP1B1, DAB2IP, DAP, DAPK1, DAPK3, DCUN1D3, DDIT3, DDX20, DDX3X, DEDD2, DFFA, DHODH, DIABLO, DNAJA1, DNM1L, DNM2, DUSP1, DUSP6, DYNLL1, DYNLL2, E2F1, ECSCR, ECT2, EEF1A2, EEF1E1, EGLN3, EIF2AK3, EIF2B5, EIF2S1, ENDOG, ERCC3, F2R, F3, FADD, FAF1, FAM162A, FAS, FBH1, FBXW7, FGD1, FGD3, FGD4, FIS1, FLCN, FNIP1, FOSL1, FOXL2, FOXO1, FOXO3, FRZB, FZD9, GADD45A, GADD45B, GADD45G, GAL, GNA13, GPER1, GPLD1, GRIK2, GRIK5, GRIN1, GSDME, GSK3A, GSK3B, GSN, HCAR2, HDAC4, HDAC6, HIP1, HIP1R, HMGA2, HMGB1, HMGCR, HMOX1, HOXA5, HPGD, HRK, HSF1, HSPD1, HSPE1, HTRA2, HTT, HYAL2, ID3, IFI27, IFIT2, IFT57, IGF2R, IGFBP3, IL10, IL12A, IL20RA, INCA1, ING3, ING4, ING5, INHBA, INHBB, INPP5D, IP6K2, IRF5, ITGA1, ITGA6, ITGB1, ITGB3BP, ITM2C, ITSN1, JAK2, JMY, JUN, KALRN, KLF11, LATS1, LATS2, LCK, LDHA, LGALS9, LPAR1, LRRK2, LTA, LTBR, LTK, LYN, MAP2K4, MAP2K6, MAP3K10, MAP3K11, MAP3K20, MAP3K5, MAP3K9, MAPK8, MAPK9, MAPT, MARK4, MCF2, MCF2L, MCL1, MELK, MFF, MLLT11, MMP9, MOAP1, MSX1, MSX2, MTCH1, MTCH2, MUL1, MYB, MYBBP1A, MYBL2, MYC, NACC2, NCK1, NCK2, NCOA1, NCSTN, NDUFA13, NET1, NF1, NFATC4, NFKBID, NGEF, NGFR, NHERF1, NLRP1, NLRP12, NLRP2, NMT1, NOD1, NOTCH1, NQO1, NQO2, NR4A3, NSMAF, NTRK1, NTSR1, NUPR1, OBSCN, OSGIN1, P2RX1, P2RX7, PAK2, PARK7, PAWR, PCSK9, PDCD1, PDCD2, PDCD4, PDCD5, PDCD6, PDGFRB, PDIA3, PEA15, PHLDA3, PIAS4, PIDD1, PIK3CB, PIK3CD, PIK3R2, PIN1, PINK1, PITX3, PLA2G6, PLAGL2, PLAUR, PLEKHG2, PLEKHG5, PMAIP1, PML, PNMA1, PNMA2, PPARG, PPID, PPIF, PPM1F, PPP1CA, PPP1R13B, PPP2R1A, PPP2R1B, PPP3CC, PPP3R1, PRELID1, PREX1, PRKCD, PRKCI, PRKDC, PRKN, PRKRA, PRMT2, PRNP, PSEN1, PSEN2, PSENEN, PTEN, PTGS2, PTPA, PTPN2, PTRH2, PXT1, RAC1, RACK1, RAD9A, RAPGEF2, RAPSN, RARG, RASGRF2, RASSF2, RBCK1, RBM5, REST, RET, RGCC, RHOB, RIPK1, RIPK2, RNPS1, RPL26, RPS27A, RPS27L, RPS3, RPS6, RPS6KA2, RPS7, SAP18, SAV1, SCIN, SCRIB, SERINC3, SFN, SFPQ, SFRP4, SHQ1, SIK1, SIRT1, SIRT2, SKIL, SLC9A1, SLIT2, SMAD3, SMPD1, SNCA, SOD1, SORT1, SOS1, SOS2, SOX4, SPDEF, SPOP, SQSTM1, SRC, SRPK2, SRPX, STK17A, STK17B, STK3, STK4, SUDS3, SYCE3, TFAP2A, TFAP4, TFDP1, TFDP2, TGFB1, TGFB2, TGFB3, TGFBR1, TGM2, THBS1, TIA1, TIAM1, TIAM2, TIGAR, TIMP3, TLE5, TLR3, TNF, TNFRSF10A, TNFRSF10B, TNFRSF12A, TNFRSF8, TNFSF10, TNFSF12, TOP2A, TP53, TP53BP2, TP53INP1, TP73, TPD52L1, TRADD, TRAF2, TRAF6, TRAF7, TRIM35, TRIM39, TRIO, TSPO, UBA52, UBB, UBD, UBE2M, UNC13B, USP27X, UTP11, VAV1, VAV2, VCP, VDR, WDR35, WNT10B, WNT11, WNT3A, WWOX, XDH, YWHAB, YWHAE, YWHAG, YWHAH, YWHAQ, YWHAZ, ZC3H12A, ZC3H8, ZMAT3, ZNF205, ZNF268, ZNF346, ZNF622
Column: EMMM-12-e10812-s005.xlsx-Dataset_EV3_GO_0043068-SYMBOL
Caption: the branch of VPS4A+B‐depleted samples was clearly distinct from the remaining samples (Fig 4B, **Dataset EV3**)  Dataset EV3  Click here for additional data file

Genes (583): ABCA3, ABCG2, ABHD4, ABL2, ABLIM3, ABTB2, ACHE, ACTN4, ADAM17, ADAMTS16, AHNAK2, AIFM2, AKAP12, AKR1B10, AKR1C3, AMMECR1, AMPD3, ANGPTL4, ANKRD24, ANKRD33B, ANKRD9, AOX1, AQP1, ARF4, ARHGAP31, ARID3A, ARID3B, ARL14, ARRDC3, ARVCF, ASL, ATF3, ATG2B, ATG4A, ATG9A, ATP6V0A1, ATP6V0E1, ATP9A, AVPI1, B2M, B3GNT5, B4GALNT1, B4GALT1, BACH2, BAK1, BCAP31, BCAR3, BCL2L11, BDKRB2, BHLHE40, BIK, BIRC2, BIRC3, BLVRB, BMERB1, BRI3, BTG1, BTN2A2, C11orf86, C19orf33, C1QTNF6, C3orf52, C6orf62, CALCOCO2, CALHM3, CAMK1, CAMTA1, CAMTA2, CASP7, CAST, CASTOR1, CAV2, CAVIN3, CCN1, CCPG1, CCSER2, CD58, CD68, CDA, CDC42SE1, CDCP1, CDK5R2, CDKN1A, CDKN2B, CDR2L, CDV3, CEBPD, CFB, CFL2, CFLAR, CHMP1B, CHPF, CHPF2, CHRNB1, CIC, CLCN3, CLDN4, CLIC1, CLIP1, CLIP4, CLN8, CLTC, CMIP, CNTNAP1, COL6A1, COMMD5, COQ10B, CORO2B, CORO6, CPA4, CPEB3, CPTP, CSF1, CSF2, CTNS, CTSD, CXCL1, CXCL2, CXCL8, CYLD, CYP4F11, CYP4F3, CYP51A1, DCBLD2, DDA1, DDR1, DDX60L, DENND3, DENND4A, DGKD, DISP2, DMKN, DNAH5, DNAJB2, DNTTIP1, DOP1B, DPH3, DPP9, DSC2, DSTN, DUSP1, DUSP10, DUSP16, DUSP18, DUSP5, DUSP8, EBI3, EBP, ECM1, EHD2, EID3, ELF4, ELOVL1, EMC3, EMP1, EMP3, EPS8L1, F2RL2, F3, FADS3, FAM110C, FAM219A, FASN, FBXO30, FBXO6, FCRLA, FDFT1, FDPS, FEM1C, FGD6, FGFBP1, FHL3, FHOD1, FLII, FLNB, FOSL1, FOSL2, FOXD1, FSTL3, FTL, FXYD5, G6PD, GAB2, GABARAPL1, GALNT5, GAN, GARRE1, GBF1, GCLC, GCLM, GCNT3, GDF15, GDI1, GGT1, GJB4, GLA, GLRX3, GLS, GOLGA7B, GPAT3, GPR156, GPR87, GPRC5A, GRAMD1B, GRK5, GSR, GULP1, H3C4, HAPSTR1, HBEGF, HCN2, HEATR5A, HEATR5B, HELZ2, HES4, HIVEP2, HKDC1, HMGCR, HMGCS1, HMOX1, HMOX2, HSD17B7, HSD3B7, HSPG2, HTATIP2, HYAL1, HYAL3, IDI1, IDS, IFFO2, IFI27, IFI35, IFIT5, IGFBP6, IL15RA, IL18, IL31RA, IL32, IL6R, INPP1, INSIG1, IRAK2, IRF7, IRF9, IRS2, ISG15, ISG20, ITPKC, JAZF1, JOSD2, JRKL, JUNB, JUND, KDM6B, KHDC1L, KIAA1217, KLF11, KLF5, KLF6, KLHL28, KPNA4, KRT15, KRT34, KRT7, KRTAP2-3, KRTAP3-1, KRTAP5-1, L1CAM, LACC1, LAMB3, LAMC2, LATS2, LDHAL6B, LDLR, LIG4, LIPG, LIPH, LPP, LRP10, LRRC59, LRRC8E, LRRFIP2, LTBP2, LURAP1L, LYPD3, MACF1, MAFK, MAGEA2, MAP1B, MAP2K1, MAP2K4, MAP3K14, MAPK6, MAPK8IP1, MAPKAP1, MAPKAPK3, MAPT, MB21D2, ME1, MEAK7, MFGE8, MFSD11, MGAT4B, MGLL, MGST3, MICA, MICAL2, MIDEAS, MIEF2, MISP, MMP19, MON1A, MPZL3, MRTFA, MSANTD3, MSLN, MSMO1, MSN, MSRA, MSX1, MVD, MVK, MVP, MXRA7, MYH9, MYL12B, MYO1E, NABP1, NAMPT, NAV3, NCOA3, NDRG1, NEK7, NES, NEU1, NFKB2, NFKBIA, NFKBIE, NIPSNAP3A, NKIRAS1, NME6, NOCT, NPC1, NPHS1, NQO1, NR3C1, NR4A1, NR4A2, NR4A3, NRAS, NSDHL, NT5E, NUAK2, OGDH, OPTN, OR10H1, OSGIN1, PALLD, PANX2, PARD6B, PARP3, PBX4, PCMTD1, PDGFB, PDLIM3, PDLIM7, PEA15, PEDS1, PELO, PHLDA2, PI4K2A, PIGL, PIM1, PINK1, PLA2G4C, PLAA, PLAU, PLAUR, PLCD3, PLEC, PLEK2, PLEKHM1, PLIN3, PLK2, PLK3, PLP2, PMAIP1, PNKD, PNP, POMP, PPARG, PPM1K, PPP1R18, PPP2R5B, PSMB2, PSMB5, PSMC4, PSME4, PSORS1C1, PTGES, PTPN21, PTPRH, PTRH1, RAB11FIP5, RAB22A, RAB27A, RAB5A, RAB5B, RAB9A, RAC2, RALB, RASD1, RBCK1, RBMS1, REEP3, RELB, RFFL, RHOB, RHOC, RHOF, RIGI, RIMS3, RIOK3, RNASEL, RNF11, RNF115, RNF125, RPS6KL1, RREB1, RRP12, RSPH3, RTN4, RUBCN, RUNDC3A, RUSC2, S100A11, S100A16, S100A3, SAMD4A, SAMD4B, SBDS, SBNO2, SCD, SCN1B, SDC4, SEC14L2, SEC24C, SECTM1, SELENOK, SELENOM, SEMA4B, SEMA7A, SERINC1, SERPINB8, SERPINE1, SESN2, SEZ6L2, SFN, SGPP1, SH3RF2, SKIL, SLAMF7, SLC10A7, SLC12A6, SLC16A13, SLC17A5, SLC20A2, SLC25A22, SLC25A45, SLC35F6, SLC36A1, SLC38A6, SLC41A2, SLC46A3, SLC52A2, SLC66A1, SLC6A20, SLC75A1, SLC7A6, SLCO1B3, SLCO2B1, SLFN5, SMAD3, SMIM29, SMPD1, SMURF1, SNAI2, SNX21, SNX29, SOCS2, SP100, SPRYD3, SQLE, SQSTM1, SRPX2, SRXN1, ST3GAL2, ST6GALNAC4, STARD4, STEAP1, STX11, SYNPO, SYS1, TAP1, TBC1D17, TBC1D19, TBC1D9, TEC, TENM3, TEP1, TFE3, TFPI, TGFB1, THEMIS2, TIMP1, TLN1, TLNRD1, TM4SF19, TMBIM1, TMC7, TMEM127, TMEM14B, TMEM40, TMEM50A, TMEM61, TMEM63B, TNFAIP1, TNFAIP3, TNFRSF10A, TNFRSF10D, TNFRSF9, TNIP1, TNPO1, TOR1B, TP53INP2, TPP1, TRAF4, TRAPPC14, TRIB1, TRIML2, TRIO, TRPM4, TSLIG3C, TSPAN31, TUBA4A, TUBB2A, TUSC3, UBL3, UCHL3, UGCG, USP12, USP53, USPL1, VAT1, VEZT, VGF, VGLL4, VWA7, WDR45, WFDC3, WNT7A, WNT9A, WWC1, WWTR1, XIAP, YIF1A, YPEL2, YRDC, ZBTB5, ZC3H12A, ZC3H12C, ZDHHC18, ZDHHC9, ZFAND2A, ZFAND5, ZFP36, ZFP36L1, ZNF267, ZNF335, ZNF697, ZNF823, ZSWIM4, ZSWIM6
Column: EMMM-12-e10812-s003.xlsx-Dataset_EV1_Genes_UP_Vps4AB_txt-Symbol
Caption: by combined silencing of VPS4A+B that induced transcription of 587 genes (Appendix Fig S1A, **Dataset EV1**)  Dataset EV1  Click here for additional data file

Genes (58): ABCG4, ABLIM3, AGFG2, AMPD3, ANKRD52, ATP6V0A1, ATP6V0D1, C1QTNF6, CASTOR1, CDKN1A, CLIC3, CRABP2, DISP2, DUSP18, ENO3, ENPP5, GLMP, GNG13, GPR162, H3C4, HMOX1, HYAL3, IFI35, IFI6, IFIT5, IGFBP6, IRF9, ISG15, JRKL, KLHDC8B, KLK6, KRTAP2-3, MAPRE2, MAPT, MPZL3, MSX1, MT1E, MTMR11, MYLIP, NES, NEU1, ORAI3, PLSCR4, RANBP6, SAMTOR, SESN3, SLC16A13, SLC27A4, SLC46A3, SRD5A3, STING1, SYNGR4, TMEM179B, TRAPPC14, VGF, YOD1, ZMYND10, ZNF385A
Column: EMMM-12-e10812-s004.xlsx-Dataset_EV2_Genes_UP_VpsB_txt-Symbol
Caption: Dataset EV1. Knockdown of VPS4B alone upregulated expression of 58 genes (Appendix Fig S1A, **Dataset EV2**)  Dataset EV2  Click here for additional data file

Paper: PMC7005644
